Paper: PMC5599585
Source: Rummagene, which extracts columns of genes from supplementary tables. Genes are given as human symbols even where the study used another organism, and not in the table's order.

Column: 41598_2017_11724_MOESM2_ESM.xlsx-completeCTRLvsPAT_AnnotRes_Ref-Nearest_Sequence_Symbol
Caption: in cDLBCLs (n 37) versus control (n 7) lymph nodes (Fig. 1A and Table **S2**)  Table S2
Genes (769): TBR1, SLC10A1, USP43, IRX3, OLIG1, NR2E1, EBF2, EVX1, NODAL, VSTM2A, SPTBN2, ELAVL2, SLCO4C1, HTR1A, THRB, LCN1, FGF12, COL9A1, GUCY1A2, LYNX1, ERBB4, SNAP25, TACR3, LBX1, PCDH17, ADRA1A, GNPTG, DGKB, CRX, WWC1, CYP24A1, IGF2, ALX4, NR1D1, C11orf91, CYP11A1, KLF10, HOXA9, TCF21, HOXC11, BAHCC1, ONECUT1, ZNF518B, PITRM1, FOXF2, PRR16, TTC34, AGPAT3, NTF3, KCTD8, PAX8, MEIS2, TJP1, JMJD6, ARHGEF12, RPS6KA2, ROR2, PALM2AKAP2, NDRG1, ZFP90, SPATA19, YAP1, ST8SIA2, OSBPL2, CCNE2, TTLL9, WT1, PRPF31, TWIST2, DPP6, PEX5L, COL12A1, ZBTB35, FAT3, GSX2, BMP4, PTPRN, PHACTR3, CDH2, GPR20, HOXD10, SLC47A1, ASAP1, SCN3B, DPP10, STX7, PTF1A, NPY, NOS2, HHIP, PCDH15, HOXC10, NXPH1, BARX1, JAKMIP2, ITIH5, LRFN5, CDC50B, SLC38A10, SLC35G2, QSOX2, SSC5D, CNN3, XXYLT1, NOTCH1, KRT1, KIF14, TFAP2D, CADPS, GATA4, FGF5, SVEP1, CTBP2, NPR3, NKX2-8, GPR149, UPK3B, GRM7, CBLN1, IRX1, SPI1, TRIL, PRDM12, GDNF, IL15, RBFOX1, MYOCD, SIX3, NCF2, PPM1H, FGF14, KY, KCNG3, FOXB2, AKR1E2, GJD2, MLPH, RANBP17, SGCG, SKOR1, GGT6, FGF3, TMEM215, RARB, ZBTB42, SP9, MANEAL, PTPRK, ATOH1, PRTG, TNIK, EN2, H2BC11, MYRIP, CD8A, ALDOC, CADM1, ZFHX3, MPG, HCRTR2, ST8SIA3, JPH3, ZNF549, LHX8, SLITRK5, BFSP1, FGF18, CAMK2A, KATNIP, SIX2, BMP7, BICC1, NPTX2, MRPL58, GPAA1, TAFA5, PRDM14, FLT1, C8orf34, NINL, EN1, ARNT2, ZNF511, PPFIA2, SPTBN1, CNIH3, PAFAH1B3, PDGFA, NOL4, LHX3, TEKTL1, STK32B, MAP2K2, STRIP2, EDIL3, UBE2V1, ST6GAL2, GASK1A, NTM, HMX1, NTN3, GCM2, TBX18, GAD2, MFN2, FBN2, NCOR2, CYYR1, TBX5, RBAK, LCP1, ALDH1A2, WNT5A, HOXA10, NEFL, KIF6, MAPK10, USH1G, PAX3, ARRDC4, CTNND2, ROBO3, NKX2-6, FOXA1, RIT2, LVRN, ADGRL4, OXGR1, CPNE4, AQP4, NRN1, SNCAIP, EVA1C, CD200, BACE1, ZNF516, GLIPR2, CD79B, ZNF114, DOC2A, MNX1, CDK9, HOXB13, PBX1, UNCX, KDM4B, ISL1, SLIT1, LRRC7, BTN1A1, GRTP1, FGFR2, REN, PIEZO2, SLC5A8, KHDRBS2, DCLK1, SLITRK3, EPS15L1, TSHZ3, NR4A2, PAX1, TAC1, ARHGAP22, B3GAT2, NKX2-5, VLDLR, TBX3, CAMK4, ONECUT3, RTN1, SOX17, WNT2B, ERICH3, TEKT3, SPATA17, GPR139, SERPINA1, PPP2R2B, GLRA1, PHF21B, HAO2, STON2, SHF, JAM2, DNASE2, PLCXD3, DRD2, ONECUT2, MAP1B, KCNJ6, ZYG11A, FJX1, IRX2, GABRP, ITGB7, PHYHIPL, ADAMTSL3, VRK1, GAS2, NTRK2, POU4F2, DYRK2, NMNAT2, DOK6, TMEM204, DTX4, DAB1, KCNV1, CCL13, KCNAB1, WLS, EFCAB6, FAM81B, DBX1, VAX1, TTBK1, CNTN3, SIX1, GLB1L2, PML, PAX7, CACNA1E, EVX2, ARHGEF16, NRG1, LARGE1, BOLL, BRINP3, PGR, TRPM5, MECOM, HCN1, ZNF536, RSPO2, PROP1, PTGS2, ZNF184, NEUROG2, RTP2, KCNA6, PRKACA, KLF7, CYP1B1, DGKH, SLC60A1, KCNJ3, KCNA1, MGAT3, SYT10, SALL3, HRK, TLX3, POU3F3, SNAI2, SBNO2, INSM1, PIGR, SSTR1, SALL1, TOX3, ST6GALNAC5, OLIG3, QRFPR, FLRT2, MPDZ, PDE3A, EPHA7, PPP3CC, MYOD1, HMX2, NUTM1, LYPD1, PDX1, EPHB3, PIMREG, COL14A1, FCRLB, SIAH3, GRM3, BTAF1, ENTPD6, SYT5, STIM2, FOXE3, C1QBP, CYP26B1, GSG1L, TNNT2, H2AJ, NECTIN1, CTIF, SIM1, LGALS12, PDZRN3, ZNF510, PAX2, CDH20, SCGN, NID1, DAPL1, NTRK3, CSMD3, SLC7A10, NAALAD2, PRRX1, CDX2, MEOX2, TFAP2A, RNF220, CADM3, RBP4, HEY2, CRYBA2, RFX4, TFAP2C, FOXG1, CPLX2, SLC35D3, TFF3, SPESP1, EFNB2, ROBO1, HELT, NELL1, ZBP1, BUB3, GPR12, SEMA6D, SYNPR, PCK1, ADORA2A, ZNF329, HOXA11, SYNDIG1, KCNH5, C1QL2, RBFOX3, SLC17A6, SNCA, PITX2, DBX2, NEUROG1, NEFM, RASAL3, POU3F2, PDE1C, LAMP5, PADI1, DLX1, SSBP2, RASGRF1, WNT7B, FAM163B, NCR2, PRDM8, SLC67A1, GRIN3A, TAFA4, GRIA4, INA, C1QL4, LRFN2, HOXD12, ADCY8, SH3BP4, SH3GL2, KCNK2, IPO9, NRCAM, SOX9, BUD13, LHX2, NEK8, NKX2-3, RECK, ABCB5, HAND2, PENK, RETREG1, PLCB4, CPNE9, LZTS1, CARTPT, PROC, IGFBP3, PAX9, GDAP1, RRP15, TBX20, RCN1, BAIAP2, TCFL5, GABRA4, PAX5, FAM124B, KCNN2, SH3PXD2A, ZACN, CHST9, TBX15, HOXC13, LRRC4, TGM1, ADAMTS19, NR2F2, NELL2, SSTR2, IL18R1, GABBR2, CBLN2, SENP2, CYP26A1, CACNG8, AUTS2, ADAMTS5, EEF1G, VGLL3, IQCH, OLIG2, NTN1, CYBRD1, HOXD1, SMCP, KLHL26, TRAF5, UNC5C, PLXNA4, SHH, EYA4, ANGPTL8, ZIC4, ARMC12, ALDH1L2, RGS14, DSC2, CCL25, PKD1L1, ARHGAP20, SCAND3, KDM5B, MAFB, HMGN1, LUZP2, SLC4A1, SLAMF9, NDNF, RPUSD1, SCG2, EBF3, GPR68, SIM2, GLIS1, EDN2, CRYBB2, BARHL2, LEF1, GRIK3, GPR150, KCNC2, OTP, TMEM98, TNFRSF13C, STEAP2, TACC2, JMJD4, TMEM233, PSEN2, SKI, NRSN1, EDN3, ST14, MUC1, DSC3, AGAP2, SST, FBXO8, FOXA2, ZNF835, FCRL6, PLEKHG3, HOXD11, PPBP, PCSK2, MACF1, CDK5R2, PRLHR, BSX, SGCD, ESR1, ZNF596, MKNK2, MSX1, RNASE1, TANC1, CPSF1, YES1, PHOX2B, SORCS3, GREM1, NRF1, AJAP1, PKMYT1, RASSF10, CACNA1A, HAND1, RAB17, LOXL2, PEG3, PMP22, FAM78B, LAYN, PCDHGC5, PCDH7, HSPB8, ADAMTS9, CDH11, PRDM13, IGF2BP1, RHPN1, SLC10A4, PFKM, NKX1-1, XKR4, NXPH2, AGTR1, CREBBP, MYL11, MAP6, CLU, BHLHE40, SRRM4, PRDM6, MMP14, OPTC, MTNR1A, ZFYVE28, SLC52A3, GPR6, ANO1, GABRG1, DRGX, NUS1, MEX3D, PPARGC1B, ACP6, ADAMTS15, TULP2, SUSD3, CHRNE, POU4F3, ZNF18, EVC2, CCDC54, LAMA2, FOXD3, GATA3, TFF2, ZMAT4, SFRP4, ABHD8, FERD3L, ARHGAP32, DLX6, TMEM132C, TMEM268, CLCN1, HSPG2, SYNM, TRIM67, HOXC12, TARDBP, ARSI, EYA1, GABRB3, PPID, ATP4B, LRRN1, TP53, SLC6A19, ACKR3, PRKCD, POM121L2, FBLIM1, SCG3, FEZF2, OTUD1, GTPBP10, UNC93A, TFAP2B, FOXL2, CALN1, ACVR1, VGLL2, EPHA5, RUFY1, PRMT8, SEC31B, IGF1R, AFAP1L2, GRIK2, RECQL4, LRATD1, LIPA, MYBBP1A, CA10, BMP3, CCAR2, ARHGAP42, HSD11B1L, TNRC18, NMUR1, ASTN1, ATXN7L1, COLEC12, LRRTM1, HECW1, ATG10, ITGA7, LMO4, GABRB2, JPH1, PSMD8, ASCL1, NCK2, ST3GAL4, CXCL14, FRMD4B, LHX5, DNAH9, NKX2-2, SATB2, SOX1, DMRT3, GSX1, PIK3C2B, SERPINH1, MCIDAS, COL2A1, HMGCLL1, ZNF462, PRRT2, ABHD17C, TRAPPC5, ARL4C, LHX4, HMCES, FOXB1, EMX1, ZSCAN18, MOG, TMEM33, GHSR, FRMD3, EPB41L3, PPIF, CRMP1, SIX6, NR5A2, NKX6-1, CLXN, OTX2, DLX3, ARSJ, DMRT1, FZD1, ETV1, PAK5, COL4A4

Column: 41598_2017_11724_MOESM3_ESM.xlsx-Foglio1-Nearest_Sequence_Symbol
Caption: (β value ≥ 0.5) or “unmethylated” (β value < 0.5) (for details see Table **S3**)  Table S3
Genes (1195): FJX1, PPP2R2D, NEUROG1, DCDC2C, GALNT7, TLX3, JAKMIP2, MACROH2A1, FEM1C, PDE4A, SVIL, ABCB8, CYRIB, SUSD2, HS3ST5, TAF11, GRB10, ANKH, TIPARP, SRL, MPG, PCSK2, NID1, PKD1L1, AUTS2, RANBP9, CD180, DLG4, OSGEP, ETV3, PLK1, MAPKAPK3, GLRA1, IRX2, RNFT1, MRC2, TFAP2D, CSTF2T, TNFSF14, SLC45A4, TJP1, TCERG1L, FGF12, PRPF40A, PPTC7, ANO4, KRT78, C2CD2, SEH1L, AMN, CDH8, GPRIN2, OR4E2, NOP53, MSH6, JAK2, CDH11, DDO, ETFB, KCNK9, TTC34, FKBP15, GKN2, ABHD16A, MINAR1, CSMD1, ADCY7, SLC24A4, MTMR6, EXOSC5, SDC1, CYB5R2, SIX6, LECT2, OTULINL, DTX4, SST, TMX4, CBLN1, ORAI3, NTM, PDGFRL, PACS2, ADD2, USP36, NRP2, CSTF3, ZDHHC3, AGAP1, BANP, GEMIN5, INCENP, KAZN, RTEL1, PEX2, FMO4, ANAPC13, DENND1A, GPR108, LRRC38, CREBBP, ZCCHC24, PNPT1, CTIF, CYP51A1, LRG1, MRM3, NR4A2, BRD1, TPCN2, STOX2, CHRM4, MINPP1, PPFIA2, POGK, PDZRN3, CCL25, FAM131A, LCAT, RASGRF1, NCOR2, PRDM15, ZNF703, SCN3B, INPP4B, C7orf57, IGFBP3, LSG1, CHRNE, ASB1, FOXB1, NDUFV3, PAX9, ILF3, RIC3, DGAT1, RCN1, TAF4, SNCAIP, TCF4, NELL2, COBL, VEPH1, GLIPR1, ZNF516, SGMS1, SULF2, KY, AKAP8L, SORCS3, HEG1, ABCB6, SIX2, SLC38A10, GAS2L2, OTP, IMPDH1, REL, RRP15, MAN2A2, VASN, ITGB7, COLEC11, RAMP1, RGS20, ENOSF1, TWIST2, NME3, ZNF710, HDAC2, SDK2, PDE3A, DHX15, CDH2, TMEM182, HOXA6, DENND3, PPBP, CENPA, DISP1, CHST12, XPO5, SRD5A2, ATF1, PPARGC1B, BRINP1, HAPSTR1, GIGYF1, SIPA1L1, ONECUT2, NR2E1, ZIC4, HAND1, SEZ6, TMEM175, ISL2, ZRANB2, TBX20, ANGPT2, BBX, CLDN15, FEM1B, YIPF5, SLC37A1, ARL2BP, ARHGEF40, IRX6, TOMM34, ZMIZ1, ATG10, RNASEH2B, JMJD6, H2BC14, ACBD4, GALNT16, REXO1, EIPR1, GLRX3, FAM3C, SLC19A1, ST14, PPP4R3B, SNCA, CLDN14, CCDC42, TUBB, TMEM204, FEZF2, SLIT2, TMC4, MYH13, GNAL, KDM5B, VWC2, ZBTB42, EMX1, SCAMP4, TBX18, CAPN15, ATP23, NDUFAF8, NKX6-2, RHOBTB1, ZNF18, MEIKIN, FAM13C, CCDC40, SLC5A9, DOK6, GRIK3, CIC, CDH4, SIMC1, ORMDL1, LHX2, WDR5, JAGN1, CACNB4, SOX6, ST8SIA2, CCN4, SGCD, MYOCD, MNX1, LVRN, ARFGEF1, SERPINB6, AKT2, SIX1, STEAP3, PAX3, PRIMA1, MACF1, LDLRAD4, ACKR3, DENND1C, NKX2-5, TOR3A, ECRG4, ENAH, CD58, DCDC2, CLDN20, SMOC1, EGR2, SPOCK3, LHX5, PAIP2, SLC52A3, GRIK2, CEBPA, DCTD, AHCY, FLI1, MYCBP2, EOMES, MYT1L, SYNPR, QRFP, HMCES, WT1, NTPCR, THBS2, ENPP6, FOXM1, PGAP4, PCNT, FAM78B, USP48, FOXA2, ABRAXAS1, NRSN1, CALCOCO1, CACNG1, ZNF622, INTS11, CA10, ZNF875, LFNG, VGLL3, GNAS, PISD, CYP11A1, CASZ1, ABHD17C, ATAT1, JADE1, FBLN7, CHRM1, CHST15, ARHGEF26, THUMPD1, DPM3, AGPAT3, RNASE12, BPNT2, IRX3, LMOD1, ZFYVE26, FOSB, COL5A3, THOC1, ZNF518B, CD151, NPPA, RESF1, ANXA10, HMX2, PEX6, ETV5, B3GNT4, ADRM1, MX2, RCC2, KDM4B, GNPTG, PMP22, FANCC, ATM, KCNK2, CTC1, KCTD15, C19orf18, HYI, PTPRT, MTMR9, C1orf94, CPQ, CDX2, TUB, POM121L2, SLC6A5, WNT7B, GATA5, SAXO1, MAPK8IP3, HSPB9, S1PR3, LYPD6B, CRNKL1, AP1AR, TRAPPC3, POLR2D, PROKR1, PTPN1, UNC93A, PTPRF, ENPP1, FOXB2, DPYSL3, SDC2, FAM20B, EYA2, ONECUT3, APPL1, CACNA2D1, VSTM5, EHF, NSD1, KCNAB2, SPATA7, PROSER2, GADD45A, TBC1D32, GRM7, GEMIN2, STRIP2, SOX9, BRD10, TRMU, WAPL, PTPRE, C8orf34, CACNA1A, ZIC5, EVX2, ERLIN2, UMODL1, SBSN, IL15, AHCYL2, GPR132, TLR2, PRPF39, PARM1, PRXL2A, CARTPT, SLC7A1, TCF21, SNTG2, ADRB2, POU4F2, RBM38, TBR1, PASK, WLS, GJA3, TANC1, TFAP2A, CDCA4, EMC7, SH3BP4, SMAD4, BARHL2, IFT22, RGS14, DIS3, INTS6, TBX1, ZNF536, ALG3, WDFY2, AXL, JAK3, PDP1, CALML6, JADE2, KXD1, LRP8, ADAMTS9, EBF3, WWC1, COL9A1, ZNF648, DDX41, ACP6, TFF1, A1CF, SMAD7, ACTL8, HELZ2, MOCOS, PDX1, DLG1, CRP, CRELD1, ADAMTS5, RPE65, ZNF300, EML1, DMRT3, SESTD1, OXGR1, MRPL36, CMTM3, PPCS, MFSD6, TMEM266, POU3F3, LYPD1, RNF32, MFSD11, UPK3B, POU4F3, CFAP36, PSAPL1, ICE1, LRFN5, ZNF777, CASQ1, ZKSCAN4, ADARB1, RSPO2, CUL2, JKAMP, FOXE3, C1orf167, HPCAL4, RPTOR, ATAD2B, DAPL1, CADM1, BRD7, RAB17, TFAP2C, SALL3, LNX1, RUBCNL, LHX4, PRR16, UBE2M, RARB, SPTBN4, EEPD1, CAVIN2, TDRP, KIF5C, BEND4, PCDH17, KIF23, CDH3, PPIF, RFLNA, C1orf162, FBN2, OTOS, SPATA19, LAMA4, SLC17A6, SLC22A14, ENOX1, SNX11, F12, CDC50B, TAC1, PTP4A3, GDAP1, CDH5, SLC13A4, NBAS, LRRC8C, SALL1, PLCH1, CLTA, BTBD6, PYGL, ANO1, FAM91A1, LRRC8D, RHOT1, SAMD3, DOCK4, SSBP2, NRM, DMBX1, ASB13, TROAP, CIZ1, GLRB, MPPED1, WRNIP1, C18orf54, SAC3D1, MIER2, FLT1, AMER2, MTNR1A, PDXK, EXOC2, DRG1, KCNA6, EVA1A, SMARCAD1, METTL4, IKZF1, TOX3, ERMARD, NELL1, PCIF1, HES7, CCNL1, NEURL1, LINGO1, NAIF1, MORC3, RBM15, SCP2D1, DLX5, SIM2, CENPU, OPRL1, ZNF423, ATOSA, NFE2L2, MCMDC2, BRMS1L, GUCY2D, EXOC7, CACTIN, ITGAV, SRD5A1, RBM25, AURKC, FAT3, HOXB8, NPY4R, HMX1, SYK, SLC35D3, TNFAIP6, RAB11B, FAM110C, ETAA1, PRNP, TSHZ2, FMNL2, BRINP3, DACT2, PLXNA4, SIX3, FAM124B, ADO, RAB5C, TBX15, TIAL1, CNTNAP1, PYCR1, NDUFS6, CDC42EP4, CHRNA2, VTI1B, ZNF555, ABCA2, GDF6, FAM184A, COP1, FAM222A, SMARCA2, OBSCN, ITIH5, ABCA13, RLIG1, MBP, BDH1, PSMG1, TCAF1, SOX4, HTR5A, PLG, ZNF532, THRB, TBX5, PADI4, MYO10, SYDE1, EXOSC4, RNF146, MTG2, PADI1, PPM1J, UBE2QL1, SLC35G2, SS18L2, RTP2, APH1A, DDC, TRMT11, FECH, GABBR2, PRTG, DUSP7, CLCN7, CEMIP, SMUG1, RBP4, EHD4, CNN3, CTBP1, CELF5, ZNF326, SEMA5A, AMIGO2, PHACTR3, CPE, GRM3, NSUN6, ALX4, CTCFL, TMEM140, MPHOSPH6, TSHZ1, YJU2B, C16orf78, CETN1, PHTF2, USP30, GPD2, RASL11B, LRRC7, C1QTNF5, HS1BP3, FOXF1, GNAZ, MAFA, CADPS2, PPM1H, PSMD6, TAFA5, FNDC3A, CTBP2, KLHDC1, DBX2, SHISAL2A, ZWINT, DPP10, FBXO6, MASP2, LIX1L, PDCL3, LIPG, IAH1, RIMBP2, KCNA4, GSE1, BORCS6, OCSTAMP, NOTUM, RCVRN, DUS1L, H1-7, TFAP2B, GARIN5A, GSX2, PAX1, GDF2, TMPRSS2, NFATC2, ARL16, GJB5, SIGLEC1, MUC4, UBR2, EIF3G, SNAI2, BMP10, DLGAP2, SHISA3, UCP1, IRX1, CLXN, FLRT2, MMP21, RETREG1, XPA, ZNF77, CD79B, ADORA1, KRI1, SPOCK1, RNF17, MEIG1, DNAJC15, RGS10, NKX2-2, PTPN7, ATOH1, LAMP5, PHOX2B, NTF3, GRIA4, KHDRBS2, GSX1, UNC5C, ALDH1A2, KRTCAP2, RFNG, TMEM132C, FGFR2, TFEB, PITX2, KATNAL2, EN1, KIF14, CORIN, ST6GALNAC5, MCEMP1, LIPA, DBX1, RET, TSHR, HOXA13, B3GNT7, GATA4, MYRFL, CDK20, B3GNT5, HSPA9, USH1C, D2HGDH, ARRDC4, MON2, PPIL1, OLIG1, ZNF835, RPS3, NR5A2, SLITRK3, RPL24, PRMT8, NDUFA10, SEC22A, ARFGEF3, GCM2, ZNF462, MEGF8, QRFPR, GFPT1, SOX17, PPP1R35, RRM2, UNCX, MICOS13, TNFRSF8, STX4, HABP4, AGTR1, MMRN2, PTDSS1, CERK, ANXA11, SYT10, KHK, OTUD1, CBX4, MSANTD1, TBX3, HOXD8, AASS, AHDC1, SIPA1, AGO2, LRRFIP1, SLFN14, ARHGEF10L, MLLT11, ZNF366, CD84, PNKP, CEP97, B3GAT1, PTK2, PDE9A, TRIM44, TLE3, ECHDC1, DMRT1, NOL4L, ASTN1, WBP1L, PTPRR, DHPS, PPM1F, CFAP418, RFC3, ZMAT4, TMEM114, CUTA, PHLDA1, MSL2, POC1B, GREM1, MLF1, F7, SLC25A23, B4GALT1, ZNF787, SKIC8, DUSP23, FAM110B, BMAL1, PCBP3, TIMM29, ARSK, LHX8, TCF20, TSEN54, NDUFB2, EFNA5, EPB41L4A, FAM114A2, PIK3R1, FBXO7, IRF8, MSC, GUCA2B, ERH, TFF2, ST3GAL4, GPR84, TRPT1, JAKMIP3, HSD17B1, SEMA4F, PRDM8, LTF, BAHCC1, CTTN, PLEK, KNDC1, DHX36, SATB2, NCF2, CYBRD1, TMEM215, NAPEPLD, PENK, ARSI, CCN1, ENC1, TEKTIP1, DUSP10, KICS2, STIM2, HOXD12, FADS6, ASTN2, HERPUD2, COL6A6, POU3F2, ZNF786, MUC5B, RASL10B, HCN1, ADAMTS19, TAS2R1, LAMB4, RBM19, EBF2, LIMS2, YBX1, BMP4, ACAT1, KIF11, NPTX1, WDR24, KRT85, SNRPD1, ENPP7, HSPG2, SNX1, FOXG1, SLC33A2, DYRK1B, IQCJ-SCHIP1, DUSP22, DRAXIN, WDR4, ANO7, TPH2, KCNN2, GTF2IRD1, DIP2C, TSLIG2, CEP15, ERICH1, ECT2, SLC16A3, PITRM1, KIF21B, CD2BP2, PXDN, ASPG, BMP7, ADCK5, PRDM1, C9orf40, GDNF, C3orf22, FAM53B, NT5DC1, NPS, ATP13A3, SYT5, OTX2, SLC8A2, RDH11, IFI6, AARS1, DMAC1, DCAF12, NKX3-2, NKX6-1, PNISR, PFKFB3, ZNF507, PNPLA6, SPTBN2, CCSER2, UVRAG, ROR2, KCNAB1, TMEM51, NEFL, SNX10, MKI67, AAK1, AKAP19, ADGRA3, ABCB5, PDE1A, MYORG, STX16, LTA4H, UMPS, CCKAR, PRICKLE2, XXYLT1, TTPAL, GAA, CLEC2L, AIRIM, KCNA10, GAK, CSF3R, PTGES3, GOLGA4, TMED1, PBX3, TMEM120A, TAX1BP1, CBX5, TRIM45, FRMD3, DYNC2I2, PGPEP1L, LIMCH1, CIMIP4, TRNAU1AP, ARFGAP2, PTGES2, HOXA10, CDK5RAP3, HDAC4, PPP4R2, CDC25A, ARHGEF10, LMO4, LIPK, PSCA, KIF6, PLEC, NKX1-1, ZDHHC19, NFATC4, IGF2, FAM163B, TSPAN3, FAM110A, CDK5RAP2, RBFOX3, EVA1C, CYC1, KCNJ5, HSPA4, TSPAN5, HYKK, RHOJ, ZZEF1, CHMP6, ACHE, BTG1, CDH20, EDC4, ZFP36L2, LDLRAD2, RPRD1B, RPL36, SHANK2, POGZ, NFU1, TTLL7, MPDZ, PSMD12, SOX1, TRIM32, IRF4, CABYR, FRZB, DAB1, KCNJ6, PLEKHG1, ECI2, FAM43A, CMKLR1, LYSMD1, DOK7, ROMO1, ONECUT1, MRPL58, TTLL12, STAR, FYN, CNRIP1, MGMT, CADM3, NTRK2, TP53INP1, TSNAXIP1, PRELID3B, HELB, HPS6, VPS53, LRRC10, DDX39A, GPR157, DUSP3, C19orf12, GLI1, ZBTB35, NAALAD2, COL11A2, PHETA1, CCNK, HCRTR2, MPDU1, MSX1, REPIN1, PATZ1, CSMD2, ELOVL4, FAM81B, FLNB, TEX29, PGBD1, CNTN3, GEMIN4, LUZP2, ELOVL2, PFKP, LRRTM1, XPR1, RGS3, CRIM1, MYO5B, HMGCLL1, PAX8, CATIP, ELAVL2, TSHZ3, GABRA4, CHST9, CCDC149, PRDM13, GRID1, BRD8, LTO1, KRT74, TMEM174, NMUR1, ZNF217, AP1G1, NFE2L1, TMEM121, HOXD11, FBLN1, NEK8, SPAG4, AJAP1, ANTXR1, CD207, QKI, EYA1, CD34, EPB41L3, ROBO1, PIMREG, KCNJ3, DNAH17, TEKT1, ERG, EPHA4, RBFOX1, ETS1, DISP3, HK2

Column: 41598_2017_11724_MOESM6_ESM.xlsx-VarianceTest_AnnotRes_Ref_Ens_t-Nearest_Sequence_Symbol
Caption: 87 sequences showing a significant differential variability in at least one clinical factor (Table **S6**)  Table S6
Genes (57): ACKR3, ERICH1, THSD1, CTBP2, PRDM15, RNFT2, PHF19, DIP2C, INF2, ABT1, MYBPH, ZFAT, CLVS2, MKI67, VGLL4, STARD5, ERFE, HS3ST3A1, CDCA4, TSPYL1, NLGN2, PLD4, CEP170B, DMWD, DTNB, CACNA2D1, TMC6, SELPLG, ETV6, BEND4, SHC3, SEMA5A, ROR2, CCNL1, IRS1, ENPP1, ZNF688, MX2, SERPINE3, CCDC73, GRB10, ARHGEF10, TAFA5, INTS6, HAND2, MIEF2, SLC75A1, ALDH9A1, MYB, PTEN, OBSCN, WDR11, AGAP2, RRP1, CCT8L2, TMA7, TLL1
